Gene lists read by software from the paper's tables and supplementary files (Rummagene). Names were converted to human gene symbols, whatever the organism studied; row order is not kept.

Genes (92): MCEE TUSC3 PLIN1 FASN GALE COX6A2 PEMT ALDOC NDUFS6 GLCE GGCX ITPR2 KMT5B GNAI3 AGT NDUFA13 NDUFC2 HACD4 APOA1 LEP PDGFD MGST1 HSD17B4 NDUFB5 AKR1C8 FUT8 SIRT1 NFKBIB PLA2G4A MAP2K1 ADIPOQ HACD2 CA5B STAR CD36 PPP1R3E NDUFAB1 GYS2 PRKCZ NDUFA1 DGAT2 ATF4 SCD GNAI1 PC ACHE AOX1 HK3 HSD17B7 ELOVL5 PDE3B CAT ADA2 LPL ATP5ME RAC3 TKT LIPE TSHR COX7A1 PIK3C2G GNS FABP4 NT5M IDH1 UQCR10 RPS6KA1 DDO SLC27A4 KCNMB1 ADPRM PDE3A KCNMB4 RDH16 APRT NFKBIE PSAT1 CHAC1 ACAA1 MLXIPL OGA CSAD PIK3C3 PPARG MTR ETHE1 ST3GAL1 GYG2 NME1 AK4 COX17 ELOVL6
Column: 12864_2025_Article_11669.nxml-Table_4-Gene_name

Paper: PMC12093822
